Gene lists read by software from the paper's tables and supplementary files (Rummagene). Names were converted to human gene symbols, whatever the organism studied; row order is not kept.

Genes (11): SLC35A2, AKT3, FGFR1, TSC1, NPRL3, MTOR, ATP1A3, TSC2, DEPDC5, PIK3CA, RHEB
Column: NXG-2023-000289.nxml-Table-Gene

Paper: PMC10940058
